Paper: PMC8059806 (part 4 of 52)
Gene lists read by software from the paper's tables and supplementary files (Rummagene). Names were converted to human gene symbols, whatever the organism studied; row order is not kept.

Column: pone.0249406.s001.xlsx-105a-Unnamed_1
Genes (2203): AASS, ABCB7, ABCB8, ABCC3, ABCD3, ABHD17C, ABHD2, ABI3BP, ABR, ABT1, ACADM, ACADSB, ACBD3, ACER3, ACIN1, ACLY, ACOT11, ACOT13, ACSM2A, ACSS2, ACSS3, ACTG1, ACTR1A, ACTR2, ACTR8, ACVR2A, ADAM19, ADAMTS6, ADAT1, ADCY6, ADCY7, ADCYAP1, ADCYAP1R1, ADD2, ADD3, ADGRL2, ADH6, ADORA3, ADRM1, ADSS2, AEBP2, AFF1, AFF4, AGGF1, AGMO, AGPAT5, AHCYL2, AIMP1, AK4, AK5, AKAP10, AKAP8, AKIRIN1, AKIRIN2, AKT1S1, ALAS2, ALDH18A1, ALDH3A2, ALDH7A1, ALDH8A1, ALG10, ALG2, ALKBH2, ALOX12, ALOX5AP, AMIGO1, ANAPC5, ANGPTL4, ANGPTL5, ANKH, ANKIB1, ANKRD1, ANKRD13C, ANKRD17, ANKRD27, ANKRD39, ANKRD49, ANKS3, ANLN, ANO10, ANXA4, AOC3, AP1G1, AP1S3, AP3B1, AP3M1, AP5B1, APBB2, APC, APOBEC3A, APOL3, APPL2, APRT, AQP1, AQP4, ARFGAP2, ARFGEF1, ARFIP1, ARFRP1, ARG2, ARHGAP18, ARHGAP25, ARHGAP36, ARHGDIB, ARHGEF2, ARHGEF3, ARL1, ARL10, ARL2, ARL4D, ARL5B, ARL6, ARL6IP5, ARL6IP6, ARMC1, ARMC3, ARMC8, ARMCX2, ARMCX3, ARMCX6, ARPP19, ARRDC1, ARRDC4, ARSB, ART1, ASAH1, ASAP1, ASB15, ASB3, ASCC1, ASPHD2, ASPN, ATAD1, ATAT1, ATF1, ATF3, ATG13, ATG2B, ATG4C, ATL1, ATOH1, ATOX1, ATP1A2, ATP1B4, ATP2A2, ATP6AP2, ATP6V0A1, ATP6V0A2, ATP6V0E1, ATP6V1A, ATP6V1B1, ATP6V1C1, ATP6V1D, ATP6V1G1, ATR, ATRAID, ATXN1, ATXN7L3, AVEN, AZI2, AZIN1, B2M, B3GNT2, B4GALT1, B4GALT4, BAG1, BAG2, BAG4, BAG5, BANF1, BAZ2A, BCAN, BCAR3, BCAT1, BCAT2, BCL10, BCL2L2, BCOR, BEND3, BET1, BEX3, BFAR, BHLHE40, BLCAP, BLOC1S4, BMP2, BMP2K, BMPER, BNIP2, BOLL, BORCS8, BPNT1, BRK1, BRWD1, BTBD19, BTBD8, BTC, BTF3L4, BTG1, BTK, BTRC, BUB1B, BZW2, C11orf52, C1QTNF3, C1R, C1orf216, C3AR1, C5AR2, C6orf89, C8B, C9, CA1, CA13, CA8, CAB39, CABLES1, CACHD1, CACUL1, CALB1, CALCR, CALHM2, CALR3, CAMK2N2, CAMLG, CAMSAP1, CAMTA1, CANX, CAPN3, CAPN5, CAPN8, CAPNS1, CARMIL1, CARNS1, CASP2, CASP3, CASP6, CASP7, CASP8, CAST, CAV1, CAV3, CAVIN1, CBLL1, CBX6, CCDC112, CCDC117, CCDC120, CCDC126, CCDC127, CCDC3, CCDC43, CCDC66, CCDC77, CCDC86, CCDC88C, CCDC90B, CCDC93, CCDC97, CCK, CCL22, CCL24, CCN2, CCNB1IP1, CCND3, CCNI, CCNQ, CCR1, CCR4, CCSER1, CCT4, CD14, CD1A, CD1E, CD247, CD300LG, CD302, CD36, CD37, CD38, CD3E, CD46, CD47, CD53, CD55, CD69, CD86, CDAN1, CDC40, CDC42BPA, CDC42SE2, CDC7, CDCA7L, CDH17, CDH2, CDK2AP1, CDKL1, CDKN1A, CDKN1B, CDKN2AIP, CDKN2B, CDKN2C, CDKN3, CDNF, CDON, CDV3, CELF1, CEMIP2, CENPA, CENPH, CENPI, CENPN, CENPQ, CEP112, CEP120, CEP19, CEP192, CEP20, CEP290, CERS2, CERS3, CERS5, CETN2, CFAP74, CFAP97, CFI, CFTR, CGA, CGRRF1, CHAC1, CHAD, CHD1, CHD3, CHEK1, CHERP, CHIC2, CHMP3, CHORDC1, CHRNA1, CHRNB1, CHST2, CHSY1, CHUK, CHURC1, CIAO2A, CILK1, CIMAP1A, CIPC, CIRBP, CISD1, CISD2, CITED2, CKAP2L, CLCC1, CLCN4, CLDN1, CLDN12, CLDN16, CLEC1A, CLHC1, CLIC2, CLIP1, CLP1, CLUL1, CMBL, CMC2, CMPK1, CMTM4, CMTM5, CNGA1, CNGA3, CNKSR2, CNNM2, CNOT2, CNOT6, CNOT6L, CNOT7, CNOT8, CNOT9, CNTLN, COBL, COG6, COG7, COIL, COL13A1, COL15A1, COL18A1, COL1A2, COL8A1, COL9A3, COLGALT1, COMMD3, COPA, COPS4, COPS8, COQ10B, COQ5, CORO2A, CORO7, COX10, COX15, COX16, COX19, CPEB3, CPEB4, CPLANE1, CPLX3, CPM, CPNE8, CPOX, CPSF2, CPSF6, CR2, CREB1, CREB3L1, CREB3L2, CREBL2, CRHBP, CRIPT, CRIPTO, CRK, CRP, CRYL1, CRYZ, CSE1L, CSGALNACT1, CSMD3, CSNK1A1, CSNK1G3, CSPG5, CSRNP3, CSTF1, CT47B1, CTCF, CTCFL, CTNS, CTTN, CTU1, CTXN3, CUBN, CUL2, CXCL12, CXCL13, CXCL14, CXCL6, CXCR2, CYB5A, CYB5B, CYBB, CYP19A1, CYP2C18, CYP2U1, CYP39A1, CYP4V2, CYP51A1, CYTH2, D2HGDH, DAD1, DAPK3, DAPP1, DBNDD2, DBNL, DCAF12, DCAF17, DCAF6, DCK, DCLK1, DCLRE1A, DCN, DCP1A, DCPS, DCTD, DCTN1, DCTN2, DDX21, DDX27, DDX3X, DDX3Y, DDX52, DDX6, DECR2, DEK, DENND10, DENND11, DENND2B, DENND4A, DHFR, DHRS9, DHX36, DHX40, DHX57, DIAPH2, DIRAS2, DKK2, DKK3, DLG3, DMRTC2, DNAH10, DNAJB11, DNAJB2, DNAJB6, DNAJB7, DNAJC11, DNAJC14, DNAJC16, DNAJC18, DNAJC22, DNAJC24, DNAJC27, DNAJC30, DNAJC5B, DNM1L, DNMBP, DNTT, DOCK7, DOCK8, DOCK9, DOLPP1, DONSON, DOP1A, DPAGT1, DPH5, DPH6, DPP3, DPPA3, DPYD, DR1, DRAM2, DSC1, DSG2, DSG3, DSN1, DSTN, DSTYK, DTNA, DTWD1, DTX1, DUSP10, DUSP12, DUSP19, DUSP3, DYNC1LI1, DYNC2I1, DYNLL1, DYSF, E2F4, E2F6, EAPP, ECHDC1, EDEM2, EEF1AKMT3, EFCAB7, EFHD1, EFHD2, EFNA2, EGLN3, EI24, EIF1, EIF2AK3, EIF4A2, EIF4A3, EIF4E, EIF4G2, EIF4H, EIF5, EIF5A, ELAC1, ELAVL1, ELAVL4, ELF4, ELMO2, ELMOD2, ELN, ELOVL4, ELOVL5, ELP3, EMC3, EME1, EMX2, ENC1, ENDOD1, ENDOV, ENO4, ENOPH1, ENSA, ENTPD5, EOGT, EP400, EPAS1, EPB41L4A, EPCAM, EPHX4, EPM2A, ERAP2, ERBB3, ERCC6L2, ERGIC1, ERLEC1, ERLIN2, ERMN, ESAM, ESCO2, ESD, ESRP1, ESRRA, ETF1, ETFRF1, ETV1, ETV5, EVI2A, EWSR1, EXOC3L4, EXOC5, EXOC6, EXOSC7, F13A1, F2R, FAABTP, FAHD2A, FAM117B, FAM120B, FAM124B, FAM13A, FAM151B, FAM161A, FAM161B, FAM168B, FAM193B, FAM3C, FAM53C, FAM78A, FANCD2, FAP, FAR2, FASLG, FASTKD1, FBF1, FBLIM1, FBXL14, FBXL16, FBXO2, FBXO33, FBXO36, FBXO4, FBXW2, FCHO2, FEM1C, FEN1, FES, FGB, FGD3, FGF13, FGF2, FGFBP1, FGL2, FHL1, FILIP1, FITM2, FKBP14, FKBP5, FLCN, FLNB, FLRT3, FMO2, FMOD, FMR1, FNBP1L, FOLH1, FOXP1, FRMD4A, FRMD4B, FRMD6, FRZB, FSCN1, FSTL1, FUT1, FUT8, FXN, FXR1, FXYD6, FYB1, FZD1, G6PC1, GAB1, GAB3, GABARAPL1, GABARAPL2, GABBR1, GABRA1, GABRB3, GABRD, GABRP, GAD1, GALNT17, GALNT6, GAP43, GAS7, GATA3, GATB, GATM, GBP4, GCA, GCN1, GCNT1, GDA, GDAP1, GDPD1, GEM, GET1, GFOD2, GFRA3, GGH, GGT7, GHRHR, GIMAP1, GIMAP7, GINS1, GIPC1, GJA1, GJB2, GJC1, GLCE, GLDC, GLO1, GLT8D1, GLT8D2, GLTP, GLUD1, GLYR1, GMCL1, GMFB, GNAI1, GNAT2, GNB5, GNG4, GNG7, GNPTAB, GNS, GOLGA4, GOLM2, GOLT1B, GORASP2, GOSR2, GPAM, GPATCH2, GPBP1, GPC4, GPD2, GPHN, GPM6B, GPN1, GPR17, GPR183, GPR52, GPR6, GPR85, GPT2, GPX5, GPX7, GRB10, GRB14, GRIA2, GRIPAP1, GRPEL2, GRSF1, GSDME, GSKIP, GSTM4, GTF2F2, GTF2H3, GTF2IRD2, GTPBP10, GUCY1A1, GUSB, GYPC, H1-3, H2AC25, H2AZ1, H2AZ2, H2BC3, H3-3A, HACD3, HACE1, HADHB, HAND1, HAND2, HAO2, HAPLN1, HARBI1, HAS2, HASPIN, HAUS5, HAUS8, HAVCR2, HBEGF, HBP1, HBS1L, HCFC2, HDAC1, HDDC3, HEATR1, HECW2, HEMK2, HERPUD2, HES5, HESX1, HEY2, HIF3A, HIPK3, HLCS, HLTF, HMBOX1, HMGCR, HMGN1, HMGN4, HMGXB4, HNMT, HNRNPA1, HNRNPD, HNRNPH1, HNRNPH2, HNRNPK, HNRNPL, HNRNPLL, HNRNPM, HNRNPR, HNRNPU, HOXA3, HOXA4, HOXC8, HOXD10, HP1BP3, HPRT1, HSD11B1L, HSD17B13, HSD17B7, HSDL1, HSPA1L, HSPA4, HSPD1, HSPH1, HTATIP2, HTR2A, IARS2, IBA57, IDH3A, IER3IP1, IFNAR1, IFNAR2, IFT70A, IGF2BP3, IGFBPL1, IGSF23, IKZF1, IKZF5, IL27, IL2RA, IL3, IMPACT, INA, INPPL1, INSIG1, INVS, IP6K2, IPO5, IPO9, IQGAP1, IRAG1, IRAK3, IRAK4, IRF1, IRF8, IRX5, ISM1, IST1, ISY1, ITCH, ITFG1, ITGA5, ITGAE, ITGB1, ITGB1BP1, ITGB8, ITK, ITLN2, ITPR1, ITPRID2, ITPRIP, IWS1, IYD, JAM2, JAM3, JAZF1, JCAD, JMJD1C, JPT1, JUN, KARS1, KAT7, KCNA2, KCNE4, KCNIP2, KCNJ2, KCNK2, KCNMB4, KCTD1, KCTD18, KCTD20, KCTD9, KDR, KHDC4, KIAA1143, KIF11, KIF17, KIF18A, KIF18B, KIF23, KIF2A, KIF3B, KIF3C, KIT, KLF11, KLF6, KLHDC2, KLHL13, KLHL18, KLHL2, KLHL20, KLHL29, KLHL33, KLHL5, KLHL7, KLHL8, KLK7, KMT2E, KNG1, KPNA1, KRAS, KRR1, KRT25, KRT26, KRT28, KRT4, KRT73, KRT85, KYAT1, L2HGDH, LAMP2, LAMTOR3, LANCL1, LAPTM5, LARP1, LASP1, LATS1, LAX1, LBH, LBX1, LCORL, LDAF1, LEAP2, LEMD2, LEP, LEPROT, LETMD1, LHFPL2, LHX2, LHX8, LHX9, LIMA1, LIMCH1, LIN52, LIN7C, LIX1, LIX1L, LMO3, LMO4, LMO7, LONRF3, LOX, LPAR3, LPCAT3, LPGAT1, LRATD2, LRIF1, LRIG2, LRP12, LRP2BP, LRR1, LRRC10, LRRC2, LRRC20, LRRC59, LRRN4CL, LSM12, LSM6, LY75, LYPD1, LYPLAL1, LYSMD3, LYZL6, LZTS3, M6PR, MACO1, MAD2L1, MAFG, MAGEB16, MAGEE2, MAGEF1, MAGEH1, MAK16, MAL2, MANBA, MANF, MAOB, MAP1LC3B, MAP1LC3C, MAP3K7, MAP3K8, MAPK15, MAPK8, MARCHF7, MARCHF8, MARK1, MASP1, MASP2, MAT1A, MATN2, MATR3, MBL2, MBLAC2, MC2R, MCC, MCHR1, MCL1, MCM7, MCRIP2, MCUB, MDFIC, MDP1, MED20, MED26, MED4, MED6, MEF2A, MEF2D, MEGF10, MEIG1, MEIS3, MELK, MEOX2, MEST, METAP1D, METTL15, MFAP3, MFSD6L, MGRN1, MGST1, MGST3, MIA3, MID1, MIER1, MIGA2, MINAR2, MINDY3, MINK1, MINPP1, MIPEP, MIS12, MKNK1, MLH1, MLX, MMADHC, MMP13, MMP2, MMP20, MMP7, MMRN1, MMS22L, MNS1, MOB1A, MOB3A, MOB3B, MOB3C, MOB4, MOCS2, MOSPD1, MOSPD2, MPDU1, MPO, MPP1, MPPED2, MPZL1, MPZL2, MRFAP1, MRM2, MRO, MROH1, MRPL11, MRPL20, MRPL42, MRPL50, MRPL51, MRPL53, MRPL57, MRPS10, MRPS21, MRRF, MRS2, MSANTD4, MSL1, MSL3, MSR1, MSRA, MSX1, MT1E, MTARC1, MTCH2, MTDH, MTFR2, MTHFS, MTMR10, MTMR11, MTMR3, MTMR4, MTMR6, MTMR9, MTSS1, MTTP, MTX2, MUC15, MVB12A, MX2, MXD1, MXI1, MYB, MYBPC1, MYC, MYL9, MYLIP, MYNN, MYO1B, MYO1F, MYOZ3, N4BP2L1, NAA15, NAA30, NAA50, NAB1, NAE1, NAIF1, NAP1L1, NAP1L4, NAP1L5, NAPEPLD, NAPG, NARF, NARS1, NAT10, NBEAL1, NCAM2, NCAN, NCAPG2, NCBP1, NCDN, NCEH1, NCF2, NCF4, NCK2, NCKAP1L, NCOA7, NDEL1, NDFIP2, NDP, NDRG1, NDST1, NDST3, NDUFAF4, NDUFC1, NEDD1, NEDD4L, NEIL2, NEK4, NEK6, NEU1, NEURL2, NEUROD6, NFE2, NFE2L1, NFE2L2, NFIA, NFIL3, NFKBIZ, NFS1, NGFR, NHERF4, NHLRC2, NIPSNAP3A, NIT1, NLRP5, NLRX1, NME1, NME3, NMT2, NMUR2, NNT, NOD2, NOL10, NOL4, NOL8, NOXA1, NPAT, NPC1, NPC2, NPHP3, NPL, NPPC, NR1H4, NR4A2, NRAS, NRBF2, NRBP2, NRIP3, NRN1, NSDHL, NSF, NSFL1C, NSG2, NSL1, NSMCE1, NTAQ1, NTN4, NUBP1, NUBP2, NUCLEOLIN, NUDCD1, NUDT13, NUDT16, NUDT3, NUDT4, NUDT5, NUDT6, NUDT9, NUMBL, NUP155, NUP43, NUP58, NUSAP1, OAZ2, OCIAD1, OCIAD2, OCRL, OGDH, OGFR, OLA1, OLFM3, OLFML1, OLR1, OOSP1, OPALIN, ORAI3, ORC2, OSBPL11, OSGEP, OSTM1, OSTN, OTC, OXCT1, OXNAD1, OXTR, P2RY12, P2RY2, P3H2, P4HB, PAAF1, PACSIN1, PAFAH1B2, PAFAH2, PAH, PAIP2, PAK5, PALB2, PALM2AKAP2, PALMD, PAQR3, PARD6G, PARK7, PARP16, PATZ1, PAXBP1, PAXIP1, PBK, PCCA, PCCB, PCDH18, PCDH8, PCDHB11, PCF11, PCGF5, PCIF1, PCLAF, PCMTD1, PCMTD2, PCNA, PCNP, PCNT, PCNX2, PCOLCE2, PCTP, PDCD6, PDCL3, PDE1B, PDE5A, PDE6A, PDE6C, PDGFB, PDGFRA, PDHX, PDIA3, PDIA6, PDK3, PDK4, PDRG1, PDXDC1, PEF1, PELI1, PEPD, PERP, PEX1, PEX11A, PEX13, PEX26, PEX5, PFKFB2, PFKFB3, PFN2, PGAM1, PGAP4, PGD, PGK1, PGPEP1, PGRMC1, PGRMC2, PGS1, PHETA2, PHF12, PHF19, PHF2, PHF20, PHF20L1, PHF7, PHKG1, PHLDB2, PHOSPHO1, PIAS3, PID1, PIGR, PIGX, PIGY, PIK3CG, PIK3IP1, PIPOX, PISD, PITPNB, PKD2, PKIA, PKLR, PKN2, PKP2, PLA2G12A, PLA2R1, PLCXD3, PLEKHB1, PLEKHF2, PLG, PLIN1, PLIN5, PLOD2, PLP1, PLPP2, PLPP7, PLRG1, PLSCR4, PLXNC1, PMPCA, PNCK, PNKD, PNMA2, PNPLA1, POC1B, PODXL, POFUT2, POGK, POGLUT1, POLD4, POLDIP2, POLE3, POLL, POLR1E, POLR1G, POLR2K, POLR3GL, POMK, POMP, PON3, PPARG, PPARGC1A, PPFIA1, PPHLN1, PPIE, PPIH, PPIL1, PPIL4, PPIP5K1, PPIP5K2, PPM1B, PPM1K, PPP1CB, PPP1R13L, PPP1R14C, PPP1R14D, PPP1R16B, PPP1R37, PPP1R3E, PPP1R8, PPP2R2A, PPP2R2B, PPP2R3A, PPP2R5B, PPP2R5D, PPP2R5E, PPP6C, PPP6R3, PRDM1, PRDM8, PRDX3, PRDX6, PREB, PRICKLE1, PRKAA1, PRKACB, PRKAG3, PRKCB, PRKCD, PRMT3, PRND, PRNP, PRP4K, PRPF18, PRPF38A, PRPF39, PRPS1, PRPSAP2, PRR11, PRR3, PRR5L, PRSS35, PRUNE1, PRUNE2, PSMA4, PSMB11, PSMC3IP, PSMD11, PSMD12, PSMD14, PSMD5, PSME4, PTAFR, PTCD3, PTGDR, PTGES3, PTGR1, PTK2, PTPN1, PTPN11, PTPN14, PTPN3, PTPN5, PTPRG, PTPRK, PTPRZ1, PTS, PTTG1IP, PUDP, PUM1, PUS10, PUS7, PXMP4, PYCR1, PYROXD1, QDPR, RAB10, RAB11A, RAB12, RAB13, RAB18, RAB1B, RAB22A, RAB29, RAB2A, RAB2B, RAB33B, RAB35, RAB3C, RAB3GAP2, RAB40C, RAB4B, RAB5A, RAB6A, RAB8B, RABEP1, RABGAP1L, RAD17, RAD21, RAD51AP1, RAD51B, RAE1, RALGAPA1, RALGAPB, RAMAC, RANBP1, RANBP10, RANGAP1, RAP2A, RAP2B, RAP2C, RAPGEF2, RASA3, RASAL3, RASEF, RASGEF1B, RASGRP3, RAVER2, RB1, RB1CC1, RBBP5, RBM17, RBM18, RBM23, RBM46, RBM5, RBM7, RBM8A, RBMX, RBP4, RCAN1, RCAN3, RCBTB1, RCBTB2, RCC1L, RDX, REDIC1, REEP1, REEP3, REEP5, RELCH, RERG, RERGL, RETN, RETREG2, RFC5, RFT1, RFX7, RFXAP, RGS16, RGS18, RGS3, RGS5, RGS7BP, RGS8, RHEB, RHOB, RHOH, RHPN2, RIC8A, RICTOR, RILPL1, RIMS2, RIOK3, RIOX1, RIPK4, RIT1, RLIM, RNASE4, RNASET2, RND1, RND3, RNF11, RNF114, RNF128, RNF168, RNF170, RNF185, RNF19A, RNF214, RNF44, RNF6, RNMT, RPA3, RPE65, RPGRIP1L, RPL12, RPL15, RPL4, RPRD1B, RPS26, RPS6KA1, RPS6KC1, RPUSD3, RRAGA, RRAGC, RRN3, RRP15, RSAD2, RSL1D1, RSL24D1, RSPRY1, RSRC2, RSRP1, RSU1, RTF1, RTN4, RUBCNL, RUMY1, RUNDC3B, RUNX1T1, RWDD3, RYR3, S100A14, SACM1L, SAR1B, SART1, SASS6, SCARB1, SCARB2, SCFD2, SCN4B, SCN9A, SCO1, SCOC, SCRN1, SDCBP, SDHAF3, SEC13, SEC14L2, SEC23A, SEC24A, SEH1L, SELENOT, SELPLG, SEMA4F, SEMA4G, SEMA6D, SENP2, SENP3, SENP6, SENP7, SEPTIN7, SERPINA5, SERPINB2, SERTAD4, SETMAR, SETX, SF3A1, SF3B1, SFRP1, SFRP2, SFT2D1, SFT2D2, SFTPA1, SFXN1, SFXN4, SGCB, SGO1, SGPP1, SH3BGR, SH3BGRL, SH3BP4, SH3GL2, SH3RF3, SHCBP1, SHD, SHISA2, SHOC2, SHQ1, SIAH1, SIDT2, SIK2, SIK3, SIKE1, SIPA1, SIRAL2, SIRT1, SIRT7, SKA3, SKAP2, SLC14A1, SLC17A1, SLC17A6, SLC19A1, SLC19A3, SLC1A1, SLC1A4, SLC20A1, SLC22A5, SLC25A12, SLC25A13, SLC25A15, SLC25A24, SLC25A26, SLC25A31, SLC25A32, SLC25A34, SLC25A35, SLC25A44, SLC25A51, SLC26A3, SLC27A6, SLC28A2, SLC29A1, SLC2A2, SLC2A3, SLC30A3, SLC30A6, SLC31A1, SLC31A2, SLC35A3, SLC35A5, SLC35B1, SLC35E3, SLC35F5, SLC37A2, SLC37A3, SLC38A10, SLC38A2, SLC38A7, SLC39A14, SLC39A6, SLC39A8, SLC3A1, SLC40A1, SLC43A3, SLC46A2, SLC48A1, SLC49A4, SLC4A7, SLC5A1, SLC5A11, SLC68A1, SLC6A1, SLC6A15, SLC71A2, SLC7A10, SLC7A6, SLC7A8, SLC8B1, SLC9A6, SLCO1A2, SLCO1B3, SMAD4, SMAD5, SMARCAD1, SMPX, SNAP23, SNAP25, SNAPC1, SNRPB2, SNRPC, SNU13, SNX10, SNX20, SNX24, SNX27, SNX3, SNX4, SOBP, SOCS2, SOCS4, SOCS5, SORL1, SOX6, SP1, SPA17, SPAG11B, SPAG9, SPATA18, SPATA2, SPATA6L, SPATS2, SPATS2L, SPG11, SPG21, SPIC, SPIN1, SPIN2B, SPN, SPOCK1, SPOCK2, SPSB4, SPTA1, SPTSSA, SRD5A1, SRFBP1, SRP19, SRPK1, SRSF2, SRSF3, SRSF6, SRXN1, ST3GAL1, ST3GAL6, ST6GAL2, ST6GALNAC2, ST7L, ST8SIA6, STAC, STAG2, STAP1, STAR, STAT2, STAU2, STC1, STIM1, STING1, STK17B, STK26, STK3, STK33, STK35, STK38, STK39, STMN2, STMP1, STON1, STRADB, STRBP, STRC, STX12, STX17, STX1A, STX7, STXBP1, SUB1, SUCLG2, SUGP2, SULT2A1, SULT4A1, SUMF1, SUMO1, SUPT16H, SUPT6H, SUPT7L, SV2B, SVBP, SVIL, SVOP, SYAP1, SYCP2L, SYCP3, SYF2, SYK, SYNDIG1L, SYNGR2, SYNJ1, SYNM, SYNPR, SYNRG, SYPL1, SYT11, SYT13, SYT4, TAC1, TACC2, TACR3, TAF11, TAF13, TAF1A, TAF4, TAF7, TAF8, TAMALIN, TANK, TAP2, TARDBP, TAT, TBC1D1, TBC1D14, TBC1D20, TBC1D4, TBC1D8, TBCEL, TBK1, TBX19, TBX21, TCEAL1, TCF12, TCF7, TCP11L2, TCTN1, TDG, TDRD10, TEC, TECTB, TERF1, TEX12, TEX14, TEX261, TEX9, TF, TFAP2A, TFAP2C, TFAP4, TFCP2, TFCP2L1, TFE3, TGDS, TGFB3, TGFBR2, TGM1, TGM2, TGM5, TGOLN2, THAP1, THAP2, THAP6, THBD, THBS1, THEMIS, THG1L, THOC1, THUMPD2, TICAM2, TIFA, TIMM22, TIMM23, TINAG, TIPE1, TJP2, TK1, TLCD5, TLK2, TM4SF1, TM4SF20, TM6SF1, TM9SF3, TMBIM4, TMC4, TMCC3, TMED10, TMED3, TMEFF2, TMEM106B, TMEM106C, TMEM120B, TMEM128, TMEM129, TMEM130, TMEM139, TMEM143, TMEM14A, TMEM156, TMEM168, TMEM17, TMEM182, TMEM184B, TMEM215, TMEM218, TMEM220, TMEM222, TMEM229B, TMEM230, TMEM237, TMEM35A, TMEM38A, TMEM43, TMEM44, TMEM45A, TMEM50A, TMEM65, TMEM81, TMEM87A, TMEM97, TMOD2, TMPO, TMPRSS13, TMTC1, TMTC4, TMX1, TMX3, TNFAIP8, TNFSF18, TOB2, TOMM20, TOR1AIP2, TOX, TP53RK, TPD52L1, TPK1, TPM2, TPM3, TPM4, TPT1, TRA2A, TRA2B, TRAPPC6B, TRARG1, TRAT1, TRIAP1, TRIB1, TRIM2, TRIM21, TRIM49, TRIM52, TRIM6, TRIM9, TRIT1, TRMT13, TRMT1L, TRMT5, TRMU, TRPM7, TRPS1, TSC22D2, TSFM, TSKU, TSLIG3A, TSNAX, TSPAN13, TSPAN3, TSPAN33, TSPAN6, TSPAN7, TSPYL2, TTC13, TTC14, TTC22, TTC9C, TTLL11, TTLL12, TTYH2, TUBGCP4, TVP23B, TWSG1, TXN, TXNDC12, TXNDC15, TYK2, TYR, TYRP1, UAP1, UBA1, UBA5, UBA6, UBE2D2, UBE2N, UBE2V1, UBE2Z, UBE3A, UBLCP1, UBR2, UBR3, UBR5, UBR7, UBXN2A, UBXN4, UGDH, UGT8, UPK1B, UPK3B, UQCC1, URB1, USF1, USF2, USH2A, USO1, USP12, USP14, USP20, USP33, USP38, USP46, USP53, UTP11, UTP15, UTP23, UTP6, VAMP1, VAMP2, VASP, VAV3, VCL, VCP, VIP, VIPR1, VMA21, VNN2, VPS13D, VPS25, VPS36, VPS45, VPS4A, VPS4B, VPS54, VRK1, VSIG1, VSNL1, VSTM2A, VSX1, VTA1, WAPL, WARS2, WASF1, WDFY2, WDR20, WDR26, WDR48, WDR75, WEE1, WFIKKN2, WIPF1, WIZ, WLS, WNT2, WRN, WWP1, WWP2, XPO1, XPO4, XRN2, XXYLT1, YAF2, YARS2, YES1, YIPF6, YIPF7, YRDC, YTHDC2, YTHDF1, YTHDF3, YWHAB, YWHAE, YWHAQ, YWHAZ, ZBP1, ZBTB21, ZBTB44, ZBTB6, ZC3HAV1, ZC3HC1, ZC4H2, ZCCHC3, ZCCHC9, ZDHHC14, ZDHHC2, ZDHHC3, ZDHHC5, ZFAND1, ZFAND4, ZFX, ZGRF1, ZIC2, ZMAT2, ZMYM5, ZMYM6, ZMYND8, ZNF133, ZNF135, ZNF148, ZNF189, ZNF19, ZNF2, ZNF200, ZNF286A, ZNF292, ZNF3, ZNF304, ZNF34, ZNF383, ZNF385A, ZNF419, ZNF423, ZNF451, ZNF48, ZNF483, ZNF500, ZNF502, ZNF526, ZNF527, ZNF565, ZNF576, ZNF667, ZNF677, ZNF7, ZNF706, ZNF710, ZNF750, ZNF75A, ZNF891, ZNHIT3, ZPBP2, ZSWIM7, ZWILCH, ZYG11B, ZZZ3
